Paper: PMC11242497
Gene lists read by software from the paper's tables and supplementary files (Rummagene). Names were converted to human gene symbols, whatever the organism studied; row order is not kept.

Column: ijms-25-07480.nxml-Table_2-Unnamed_0
Genes (20): RCSD1, CACTIN, MAVS, EHBP1, A1BG, HELZ, ABHD5, SDSL, PHLDA3, XRCC4, AQP4, MCM3, GLE1, KRT85, GALNT7, BCHE, RSRC2, BMPR2, LSP1, NCOR1

Column: ijms-25-07480.nxml-Table_2-7_d
Genes (30): SAA1, MYL2, PHLDA3, TNNI1, POLK, MAVS, BMPR2, A1BG, CPT1B, KRT71, HELZ, TTC7B, ACTN2, HSPB6, RSRC2, BCHE, SAA2, MYH7, ANKRD2, FABP3, TNNT2, ECE1, SDSL, CKMT2, RCSD1, MYL3, HP, PLIN1, ABHD5, NCOR1

Column: ijms-25-07480.nxml-Table_2-Unnamed_4
Genes (22): SAA1, SLC9D1, FAU, SATB2, RCSD1, CDC26, YIPF1, RSRC2, HSD17B2, ZNF280D, SLC22A13, GALNT7, SAA2, NCOR1, BMPR2, HELZ, ABHD5, BCHE, KRT71, RYR2, TNNI2, PLIN1

Column: ijms-25-07480.nxml-Table_2-Unnamed_6
Genes (25): MGMT, AIF1, POLE3, KRT16, POLR1A, KLHL8, MYH7, CACTIN, KAT5, MYH1, POLK, PLCD4, MYH7B, AMBP, BCHE, MYL2, PNPLA2, NEK1, PIP5K1A, PHLDA3, CCDC8, HDC, GLE1, EPHX1, TNNT2

Column: ijms-25-07480.nxml-Table_2-Unnamed_8
Genes (41): MYO9B, TMEM9, POLR1A, MCM3, PIP5K1A, COL7A1, BCHE, MYH4, MYH1, CKS2, AMPD1, EPHX1, FABP4, POLE3, ZNF787, CACTIN, ACTN3, FAM107B, LTC4S, ACTA1, MGMT, TNNT3, TNNI2, PHLDA3, MYL1, KRT16, KLHL8, TNNC2, KAT5, MYH3, DGCR6, CMA1, MAD2L1BP, PLCD4, SNRK, KRT6A, CCDC167, CA3, SMAGP, MYL11, NEK1

Column: ijms-25-07480.nxml-Table_2-Unnamed_10
Genes (34): MFF, TNNT3, TNNI2, SNRK, HABP4, HP, MAD2L1BP, KRT71, ALDH1A3, TGFB1I1, MYOM1, POLR1A, CKS2, ACTA1, AQP4, BCHE, TNNC2, CDCA2, MYH4, AMPD1, RSRC2, TTN, TMPO, POLR2M, ZNF787, ZNF318, POLK, MYL11, KRI1, SARNP, MYL1, CCDC8, ACTN3, MYBPC2

Column: ijms-25-07480.nxml-Table_4-Upstream_Regulator
Genes (18): IFNG, MRTFB, DNMT3B, AMBP, STAT1, MYOCD, KDM5A, RB1, IL10RA, LHX1, MRTFA, SIRT1, NRAS, NOS2, TRIM24, SMTNL1, SRF, MYOD1
